Gene lists read by software from the paper's tables and supplementary files (Rummagene). Names were converted to human gene symbols, whatever the organism studied; row order is not kept.

Genes (221): NOMO1, PPME1, PI4K2A, DNAJC5, DNM1, PI4KA, VPS18, SLC17A7, GFRA2, TRUB2, L3MBTL2, SYN1, PPP2R5B, CACNB1, ATP6V0D1, SPOCK2, CLSTN3, GBF1, ACTL6B, CRYM, FBXO41, ACTR1A, SLC30A3, IQSEC2, MTCH1, ADPRHL1, SYT7, CYTH2, SYNDIG1, PACSIN1, PELI3, ADGRA1, SPTBN2, PRDX2, NDN, ABCG4, CCAR2, ACOT7, CLSTN1, ELAPOR1, CCDC136, MTA3, MYADM, PCDHGC5, NCS1, GABRD, VWA7, ABCF3, CGREF1, MPPED1, PSMB2, CBX7, SLC6A17, BEX3, ATXN7L3, CHCHD6, SMPD3, JAKMIP1, PRRT2, TUBA4A, AP2M1, GPI, ENO2, GGT7, OAZ1, NDRG4, ABLIM2, NCKIPSD, NUDCD3, SH2D5, PPP2R5D, SPRYD3, GAP43, MAPRE3, RAB3A, NDEL1, WBP2, C1orf115, BABAM1, PHKG2, TCEAL2, FAM241B, CPLX2, TMEM151B, NNAT, ATCAY, STX1A, FAM131A, MAPK13, LRRC47, UNC13A, CAMKK1, ADAM11, USP22, RUSC2, PPFIA4, SLC35D4, SYT3, OLFM1, BICDL1, SLC8A2, CDKN2D, PIP4P1, CUTA, DHPS, ENTPD6, ATP1A3, AP1S1, KCNAB2, SYNGR1, TBC1D25, THY1, PITPNM3, PRMT8, RETREG2, SLC6A7, CX3CL1, PHYHIP, RNFT2, GSK3A, TBCC, RTN4RL1, BEX1, NPTXR, ARF3, STOML2, L1CAM, USP5, HMOX2, SCN2B, ENSA, USP11, FXYD6, DCTN3, LSM14B, LASP1NB, GLT1D1, GALNT17, OGDHL, PISD, ANKRD39, SPINT2, CDK5, SCAMP5, SLIT1, CHRM1, SYNGR3, SVOP, BASP1, CELSR2, TUBA8, PPP1R3F, IDH3B, EEF1A2, GRIPAP1, GPRIN1, AVPI1, SLC1A6, RNPS1, RAP1GAP, NGEF, ME3, CCK, CAND2, AMER3, PKM, FIBP, CCDC184, GET3, SERPINF1, CADM3, SYT5, CACNG3, MADD, SV2A, PRRC2B, SPTAN1, SYP, BSN, PDE1B, NCDN, MCHR1, SMKR1, LYNX1, URGCP, LINGO1, TUSC2, ARPC5L, CRTAC1, PRDM8, OPRL1, LRTM2, PPP5C, UBE2O, BMERB1, PTGES3L-AARSD1, ARF1, FAIM2, MAGED1, CRACDL, HPCA, MMP24, SNRPN, RUSC1, DIRAS1, ZNF48, TMEM130, CAMKV, CCT7, XTBD1, CFL1, VAMP2, ATP6AP1, OTUD5, PTPN5, CALM3, PCDH8, CDH22, APBA2, CD99L2, B3GNT4
Column: Table_1.xlsx-blue-AD
Caption: module-to-eigentrait (eigenvector of clinical metric) correlations for each of the four clinical NP traits. **Supplementary Spreadsheet S1**  Click here for additional data file

Genes (186): BLNK, FOLR2, LILRA6, PTPN6, HAMP, LAT2, FCGR3A, WDFY4, MTHFD2, ITGAM, RNASE2, CIITA, SIRPB2, HLA-DMB, RNASE3, ITGB2, FYB1, NCKAP1L, HSPA6, SYK, C1QC, ABI3, SIGLEC7, SPN, GAB3, CYTH4, TMEM119, LILRA1, STAB1, TREM2, NCF2, RASAL3, PIK3AP1, ARHGAP30, PTAFR, LPAR6, CD4, RPS6KA1, GPR34, FPR1, CD84, ARHGAP45, FGL2, CSF1R, C1orf162, LAIR1, CXCL16, HLA-DRA, CD86, NLRC4, FCER1G, IL10RA, FGD2, TIPE2, SCIN, PIK3R5, TLR6, ARHGDIB, CSF2RB, C19orf38, SLA, SNX20, TMIGD3, SH3TC1, SPI1, SLC11A1, LAPTM5, ARL11, APBB1IP, MS4A7, CTSS, ELF4, MS4A4A, C3, ITGAL, SERPINA1, LY86, RBM47, TNFRSF1B, WAS, TLR10, BCL2A1, MS4A6A, CMKLR1, GPR84, NFAM1, BIN2, ALOX5AP, CD74, CD14, TMC8, FCGR2A, HCK, CD33, IRF8, ALOX5, SASH3, EBI3, SLC16A3, TBXAS1, CYBB, LCP1, CD300LF, HLA-DMA, BATF, FCGR1A, TCIRG1, MYO1F, APOBR, LPAR5, LGALS9, GYPC, HCST, SLC2A5, PLEK, MNDA, TLR7, DOCK8, CD68, STXBP2, S100A11, UCP2, C1QA, FERMT3, LILRA2, SLAMF8, TYROBP, RNASE6, CYBA, CCR5, C1QB, CD163, IKZF1, CCR1, DOCK2, SIGLEC9, TASL, STEAP3, RUNX1, CD37, PTPRC, LILRB4, SIGLEC10, IFI30, CMTM7, VAMP8, CTSC, LILRB3, SLC1A5, RGS10, CSF3R, DEF6, IL18, PLAC8, LILRB1, HAVCR2, RNASET2, LST1, NIBAN1, HCLS1, LY96, SELL, IL17RA, C3AR1, KCNQ1, CASP1, GPSM3, AIF1, GPR65, PARVG, NCF4, CD300A, LRRC25, SLC7A7, TLR2, RHBDF2, APOC2, PYCARD, COL8A2, RASGRP4, VSIG4, SAMSN1, HMOX1, TMEM106A, ANKRD22, ARPC1B
Column: Table_1.xlsx-magenta-NCI
Caption: module-to-eigentrait (eigenvector of clinical metric) correlations for each of the four clinical NP traits. **Supplementary Spreadsheet S1**  Click here for additional data file

Genes (141): IRF8, RNASET2, IL3RA, CD4, NFAM1, TLR2, HLA-DMB, CMTM7, TBXAS1, LPAR5, SCIN, SERPINA1, MS4A4A, LAT2, HLA-B, C3AR1, LAPTM5, MNDA, MYO1F, CASP1, WAS, CSF1R, PTPN6, VAMP8, LILRB1, SLC1A5, SLA, HLA-DRA, LILRB3, PARVG, EBI3, RNASE2, TREM2, LGALS9, FCGR3A, LILRB4, HSPA6, C3, IL10RA, CD68, HAMP, TMC8, RNASE6, FCGR2A, CTSS, TLR7, MS4A7, CIITA, S100A11, LST1, CCR1, SLC2A5, BTK, HLA-DPA1, PLEK, TMEM119, HCST, CD14, CMKLR1, MS4A6A, GPR34, PLXDC2, ALOX5AP, SIRPB2, FPR1, PIK3R5, C1QB, SASH3, BIN2, ITGB2, KLHL6, NCKAP1L, CSF3R, SH3TC1, ITGAM, TYROBP, CYTH4, LPCAT2, CD300A, LY86, PSMB9, SNX20, CYBB, FCER1G, CTSC, NCF2, ARHGDIB, RASGRP4, IL17RA, RGS10, CD33, PTPRC, FCGR1A, HCLS1, SIGLEC10, RBM47, ARHGAP30, SERPINH1, LAIR1, VSIG4, ALPK1, C1QC, C1orf162, SYK, RUNX1, AIF1, TMIGD3, LCP1, ABI3, SLC7A7, ELF4, CD74, CD37, TIPE2, CARD6, NCF4, FOLR2, SLC11A1, NLRC5, C1QA, HCK, ALOX5, HLA-DOA, RHBDF2, GBP2, CD163, ARHGAP15, STAB1, RAC2, APBB1IP, HAVCR2, IFI30, DOCK2, UCP2, GAB3, SIGLEC9, IKZF1, FGD2, NIBAN1, CD86, ADAM28
Column: Table_1.xlsx-magenta-MCI
Caption: module-to-eigentrait (eigenvector of clinical metric) correlations for each of the four clinical NP traits. **Supplementary Spreadsheet S1**  Click here for additional data file

Genes (96): CD84, CYBB, ARHGAP30, SASH3, SLA, RUNX1, TMIGD3, HLA-DRA, CD86, HMOX1, ARHGDIB, ALOX5AP, CD300A, TLR2, HCLS1, LILRA2, PARVG, SIRPB2, LY86, LGALS9, LCP1, TIPE2, RASGRP4, LRRC25, TYROBP, RNASE2, SNX20, SIGLEC10, SLC7A7, LST1, FPR1, HAVCR2, FCGR2A, SERPINA1, FCGR3A, MS4A6A, LAIR1, S100A11, TMEM119, RASAL3, SPN, STEAP3, TLR7, PTAFR, C3AR1, C1QA, EBI3, IFI30, SCIN, STAB1, ABI3, C1QC, VSIG4, CD14, C1QB, VAMP8, MYO1F, DOCK2, PTPN6, RBM47, AIF1, FCER1G, SYK, CMTM7, C3, SLC1A5, LAPTM5, CD68, MS4A4A, PTPRC, MS4A7, CYTH4, HCK, LILRB1, WAS, KCNQ1, CD74, SIGLEC9, NFAM1, APBB1IP, CTSC, LAT2, TBXAS1, NCKAP1L, CCR5, IKZF1, CSF1R, NCF4, ELF4, CD37, CD163, SLC2A5, ITGB2, LPAR5, BATF, SLAMF8
Column: Table_1.xlsx-magenta-AD
Caption: module-to-eigentrait (eigenvector of clinical metric) correlations for each of the four clinical NP traits. **Supplementary Spreadsheet S1**  Click here for additional data file

Genes (63): SECISBP2L, ZBTB1, SPOPL, MIER3, LARP4, TMED5, LMBRD1, ZMPSTE24, TWF1, AGPAT5, WDR35, BROX, ACBD5, TNKS2, RNF138, USP38, STAM2, NUDT12, GALC, ENPP4, DCUN1D1, ADGRL3, SOS1, ARHGAP12, ALCAM, CHUK, EXOC5, SUCO, PAXBP1, PTPN11, CDC73, TNPO1, SLAIN2, CNOT6L, RECQL, SMCHD1, RB1, RAB10, CEPT1, ZBTB33, SP3, EDEM3, TANK, MIB1, PKN2, SPTLC1, IKZF5, TMED7, MON2, PCMTD1, PALS1, RMI1, ADAM10, LYPLA1, RAP2C, FBXL5, PDCL, PRMT3, EGLN1, NBR1, ZC3H11A, ZMYND11, CLIP4
Column: Table_1.xlsx-green-NCI
Caption: module-to-eigentrait (eigenvector of clinical metric) correlations for each of the four clinical NP traits. **Supplementary Spreadsheet S1**  Click here for additional data file

Genes (167): SMARCAD1, PPP1R15B, HACD2, MPDZ, CDH2, KBTBD2, TMEM106B, TEX2, C5orf15, TMEM167A, GOLPH3, SPIRE1, NAB1, WDR26, RRN3, FBXW11, CCDC126, TM9SF3, GALNT1, CDKN1B, UTP25, SBDS, FYTTD1, SOS1, SLC33A1, HMGN4, RAP2C, MYNN, PLS3, RAD21, UBE2J1, SMARCA5, CGGBP1, SH3BGRL, SLC39A6, RFX7, ANKRD28, FAM199X, NAA50, CEPT1, NRAS, NUDCD1, WTAP, CDV3, JKAMP, ZNF740, EIF2AK3, GPN3, USP12, NCAM2, GZF1, DERL1, XPOT, TSN, USPL1, PEX3, ZNF654, EXOC5, SEC24A, ETF1, ENPP4, WDR11, PDCD6IP, FAR1, ZRANB1, LONRF1, DR1, CNOT9, CREBZF, ADAM9, RAB10, NMD3, BZW1, DCTN4, EXT2, SMARCA1, ESD, LTN1, TMEM170B, MTO1, PHF6, BUB3, DPH3, CLIP4, MIER3, TUBE1, SELENOF, TRAPPC8, TMPO, ZMYM2, PIKFYVE, VWA8, POLR2M, NCOA2, FBXL3, CAPZA2, SEC24B, UBA6, AGPS, BMI1, ECHDC1, CANX, DHX15, KLHL9, TMED7, SLC35A5, MAP3K7, UBE2A, ADNP2, STAM2, ACADM, RBBP4, ZBTB38, PYURF, RSPRY1, USP46, BBS10, PTGR3, BTBD1, ITCH, VPS26A, WDR3, ADNP, ABCB10, BROX, FAM168A, FNDC3A, EXD2, RPRD1B, THAP5, HACD3, DCAF17, COPB1, SP3, GMFB, WDFY3, SAMD8, WDFY1, VPS37A, SLC71A1, TANK, PRDX3, ZMYND11, HNRNPK, PDE12, NCK1, MMUT, UHRF2, CHMP2B, JAK1, C1GALT1C1, PIK3CA, SCARB2, LYPLA1, CNTN1, OTUD6B, SDHD, ALCAM, NUP153, SCAF8, DMTF1, BLTP1, PDCD10, ZMYM6, COG5, STARD3NL, SAR1A
Column: Table_1.xlsx-green-MCI
Caption: module-to-eigentrait (eigenvector of clinical metric) correlations for each of the four clinical NP traits. **Supplementary Spreadsheet S1**  Click here for additional data file

Genes (54): SDHD, CAPZA2, TM9SF3, USP46, OTUD6B, CLIP4, TBC1D15, SCARB2, MMUT, FNDC3A, BLTP1, PDCD6IP, WDR44, SMARCA5, CANX, TMEM59, SEC24A, SBDS, NAB1, XPOT, SETD7, TMEM167A, SLC71A1, DHX15, CSDE1, ITCH, VAMP7, HACD2, SEC24B, CDKN1B, CREBZF, ENPP4, UBA6, COPB1, RBBP4, SLC35A5, ZMYND11, TMEM106B, ADAM9, NMD3, SAMD8, ACADM, RPRD1B, MYNN, PIKFYVE, HNRNPK, SLC39A6, SELENOF, MIER3, AGPS, SMU1, NAA50, LMBRD1, BZW1
Column: Table_1.xlsx-green-AD
Caption: module-to-eigentrait (eigenvector of clinical metric) correlations for each of the four clinical NP traits. **Supplementary Spreadsheet S1**  Click here for additional data file

Genes (178): TANC1, PAK2, PELI2, NEDD1, SS18, MANEA, RFTN2, MKLN1, BNIP2, TCEA1, IPO8, GOLM2, CCDC50, PRELID3B, LMAN1, ZC3H12C, MED13, PBX3, SYPL1, DERA, UNC119B, MAP3K5, PTPN12, PNPLA8, FCHSD2, PYGO1, ZBTB10, CCDC121, JAM2, KDSR, ANXA4, SUCLG2, EMC2, ZNF24, SORBS1, PGGT1B, SH3GLB1, SLC35F5, ANXA5, RAB9A, STAG2, SRI, ATP10D, PHF10, SMAD5, DPY19L4, AIDA, TMEM38B, WASHC4, GXYLT1, STXBP3, PRKD3, ZEB1, BACH1, GPD2, RHOQ, H2AZ2, NXT2, SFT2D1, ZNF664, PPP1CC, PPP2R5A, LCA5, SLC40A1, SPRED1, TWSG1, TGDS, FAM171B, ELK4, QSER1, CMTR2, SOX5, ARHGAP42, GAB1, MCMBP, MXI1, TMED10, CLIC4, KDM1B, SOS2, AK3, ZNF354C, FBXO30, SELENOP, SP1, REEP3, FBXO8, FRS2, ITGA6, TRAM1, ITGB1, SPAG9, RBMXL1, TMX1, PEX2, SLC25A30, ERBIN, RAP1B, STAG1, ATL3, KIAA1958, TCF12, SOCS6, SIRT1, MORC3, MFAP3L, MAPRE1, LAPTM4A, PRRG1, CARD8, ATP11C, RHOA, BMPR1A, ZNF558, PRPF38A, ELP4, SMURF2, AK4, SNX5, POGLUT3, SLC71A2, POLA1, SNX18, YES1, MEX3C, ASF1A, ANO6, PTPN21, SKA2, ELF1, SWAP70, C18orf54, G3BP1, NEBL, HAUS6, ABHD3, TMEM123, KMT2C, TAB2, ANKIB1, BMP2K, RBM7, KLF3, SLC30A1, EPS8, SGMS1, ITPRID2, PARP4, ASXL2, VAMP3, PLEKHF2, LAMP2, VEZF1, ZDHHC2, GABPA, HBP1, ARAP2, PTPN13, GNAI3, ELOVL5, KLHL5, HAT1, FOXN2, FMNL2, PDGFC, MAN2A1, ARL6IP6, SNTB1, CYP2U1, RASSF8, KANSL1L, RNF114, RBM17, LBR, RAP1A, ZNF181, HIBADH, GPSM2
Column: Table_1.xlsx-red-NCI
Caption: module-to-eigentrait (eigenvector of clinical metric) correlations for each of the four clinical NP traits. **Supplementary Spreadsheet S1**  Click here for additional data file

Genes (65): NFE2L2, SPAG9, PELI2, LAPTM4A, GPD2, GABPA, BMPR1A, SH3GLB1, LMAN1, TMEM47, ADD3, GNA13, PPP1R3D, SLC4A4, POGLUT3, SNX18, YES1, FMNL2, ITGAV, ABCD3, GNAI3, ITPRID2, MAP3K5, TRAM1, ARL6IP6, TEAD1, SOS2, MAPRE1, MCMBP, RHOA, PTPN13, TCF12, TMX1, QKI, PTAR1, RANBP3L, MEGF10, ANKIB1, GNG12, ANTXR1, TCEA1, ARHGAP42, FBXO8, DOCK7, PHKA1, IL6ST, KAT2B, STXBP3, LIFR, RFTN2, EFCAB14, NEDD1, SS18, HERPUD2, PRPF38A, MTM1, PEX2, NEBL, KLF3, LGR4, RAP1B, EPS8, PREX2, TMED10, ELOVL5
Column: Table_1.xlsx-red-MCI
Caption: module-to-eigentrait (eigenvector of clinical metric) correlations for each of the four clinical NP traits. **Supplementary Spreadsheet S1**  Click here for additional data file

Genes (129): SUCLG2, SMAD5, SNX5, TEAD1, ELP4, BMPR1A, ANTXR1, GCLC, SPATA6, KDSR, CMTR2, GABPA, ADH5, ASCC1, DCAF12, AK3, PHF10, PAK2, CPNE3, PHKA1, ZNF558, TMX1, MTM1, TMEM47, TMED10, LIFR, STOX1, ELOVL5, PPP1R3D, NFYA, PELI2, DERA, FBXO8, ZNF532, SPAG9, NEBL, KLF3, LGR4, TOR1AIP1, TCF12, ANKIB1, TWSG1, MCMBP, EMC2, PAXBP1, FOXN2, TCEA1, GATM, AQP4, RBL2, QKI, NADK2, PDCL, PDE4B, DOCK7, PEX2, RANBP3L, PYGO1, GNG12, ITPRID2, ITGAV, SS18, QSER1, FERMT2, PTPN21, SLC30A1, HAUS6, ARAP2, EFCAB14, SOS2, GNAI3, TRAM1, APPL2, FMNL2, IL6ST, SNX18, KAT2B, PARVA, ADD3, PREX2, TMEM38B, ADAM10, GASK1B, SLC1A3, ACBD5, AHCYL2, SH3GLB1, STXBP3, ARHGEF6, REEP3, BNIP2, HAT1, SEC22C, PRPF38A, DDX17, MEGF10, PTAR1, CPE, NEDD1, MAOA, MEGF9, PKN2, PTPN11, LMAN1, ZDHHC2, KDM1B, PON2, ABCD3, GPD2, PTPN13, PTPRZ1, RHOA, ZC3H12C, LSM14A, EIF4EBP2, ELOVL2, CAT, TMEM123, LAPTM4A, HERPUD2, SLC25A30, NXT2, DPY19L4, FRS2, SGMS1, GOLM2, ELK4, RAP1B, GNA13
Column: Table_1.xlsx-red-AD
Caption: module-to-eigentrait (eigenvector of clinical metric) correlations for each of the four clinical NP traits. **Supplementary Spreadsheet S1**  Click here for additional data file

Genes (324): PAX8, NAAA, TRPV2, NKAIN1, NPIPA8, DEMA1, XKR9, MYOM2, RMI2, SLC27A6, MYRFL, CD6, STRA6, GSTM5, ERV3-1, CCDC40, GLIPR1L2, CR1, HLA-DRB1, OBP2A, XPNPEP3, BAG6, OR51E2, TCEA3, NPIPB7, DSC1, FTCDNL1, GPR55, LRRC37A2, FGGY, ELL, GSTM3, KLRC2, ROPN1B, GUF1, MUC20, ACOT1, HPR, ITGB3BP, NUSAP1, ZNF404, TMEM215, DDX11, RPF2, KLK10, SIRAL2, TBC1D26, C1QTNF9B, XRRA1, HLA-DQB1, TMPRSS5, FAS, ZNF268, MAPK12, PLGLB2, YBEY, ETFRF1, EFHB, POMC, DHFR, TEX29, SHC3, SMC2, TMOD3, HLA-A, GALNT8, TTC12, TMEM244, ZNF266, NMRK1, PABPC1L, OVOL1, TOGARAM2, POU5F1, SFXN4, PILRA, AGAP9, RNF39, AKAP3, EFCAB13, HEATR3, OR2L2, HLA-DOB, RHCE, ARL17B, POLR2J, CASP8, OR2L13, PEX6, TNNI3, NPIPB15, LDHC, NBPF3, CSDC2, SETD9, HDDC2, AMH, HP, ACP6, CIB2, PADI4, VARS2, CLEC2A, GALM, ATP6V1C2, HLA-DQB2, PM20D1, TVP23C, CENPP, WNT3, METTL27, AGAP4, PRPH2, NSA2, IL18R1, SPEF2, WNT2B, SLC5A4, FTSJ3, PCM1, CYP2D6, ELP5, HLA-DRB5, CYP2A7, LDAH, BTN3A2, POMZP3, CHRM5, LCN15, DSCC1, DNAJC15, OR7A5, UBE2U, AIFM2, NPIPA2, COX7A2L, HLA-DQA2, MAPDA, HLA-DQA1, NPIPA5, LRRC37A3, SHPK, TRIM29, TREML4, DGCR6, KLRC1, TPM2, PDPK1, PCARE, SYCE1L, AQP7, ZP3, WT1, SULT1C2, RESP18, TMEM80, CLTCL1, HSD17B13, FREM2, CRIPTO, SLC25A37, RCVRN, KNSTRN, ZAP70, ZNF124, LGALS7, SCUBE1, CAPN9, WFDC3, SGCA, GNLY, WASHC1, ALDH16A1, SLX1B, APIP, PLA2G4B, ELOB, ATP23, DRC8, GSTT2, MICA, HSBP1L1, CHAD, CYP4F3, IL10RB, RPL9, CLEC4M, FAH, TOMM7, INO80D, LPIN1, ATG10, OSCP1, FRA10AC1, C12orf60, WFIKKN1, SURF1, RMDN1, SPRYD4, CEP192, TREX1, ANKK1, SCRG1, MGMT, ZNF585A, FXN, LY6D, CHRNA5, PCDHA10, GUCA1B, NAPRT, MCOLN2, KNG1, NPIPA3, FLT3, SUMF1, FAM153A, AEBP1, ADAMTS14, HLA-DPA1, M6PR, PTPRCAP, VILL, WASHC2A, RBPMS2, HLA-C, FAM89A, MUC5B, RAB6C, ULK4, GPNMB, ABCA6, EPCAM, TSPAN11, SLC38A8, KNOP1, TRPM1, LRRIQ3, THNSL2, CBLN3, CNGA1, DPYSL5, NRG4, H3-3A, SEPTIN12, PCDHA13, GBP3, SERPINF2, RIBC2, RPRD2, TC2N, COLEC11, ERAP2, PCDHB9, DDTL, NSUN2, BTNL3, LRRC37A, OPN4, IL33R, SLC25A1, SPSB2, SLC7A9, CYB561, GSTT2B, ALDH8A1, BSPRY, TNFRSF18, CDON, CES1, POLE, CTNS, HLA-DPB1, ZSWIM7, TIMM10, ITGB6, TRIM63, SOHLH2, NLRP4, SIGLEC11, NAIF1, AS3MT, RFPL3, SLC25A34, FAM149A, KLRC4, MCOLN3, TDRD6, GPR39, NPHP3, SNORC, UPK3B, DBF4B, FEZ2, RWDD2B, ADAMTS18, TMC4, LY6G5C, FABP1, MPHOSPH6, CLXN, SIRPB1, AKR1C2, ALLC, KCNN4, VWDE, TMEM171, KRT83, PGAM4, LRRC74B, GNMT, OR7D2, TPSB2, GSTA1, ZNF577, LTF, ZFP57, GOLGA8H, ZNF880, TMEM50B, CPSF1, MRPL21, SLC1A7, CHRNE
Column: Table_3.xlsx-ROSMAP_eqtl_gwas_txt-Unnamed_1
Caption: expression by genotype for four MAPT and four HLA-region SNPs identified in eQTL analysis. **Supplementary Spreadsheet S3**  Click here for additional data file

Genes (326): SURF1, ITGB3BP, XPNPEP3, ABCA6, ADAMTS14, TTC12, SLC1A7, SPRYD4, EFCAB13, GPNMB, HLA-DPB1, TMC4, KRT83, OR2L2, NPIPB7, MCOLN2, HLA-A, HLA-DQA1, OPN4, SPSB2, IL10RB, PGAM4, RIBC2, TRIM63, LRRC37A, OR51E2, DHFR, ZP3, HSD17B13, PCDHA10, CRIPTO, HDDC2, CHAD, SUMF1, SLC25A34, AGAP9, H3-3A, SLC38A8, LTF, SCRG1, MCOLN3, CBLN3, DBF4B, YBEY, CHRNE, ALDH16A1, GSTA1, ZSWIM7, NSUN2, CLEC4M, MPHOSPH6, FLT3, GUCA1B, STRA6, LDAH, LRRC37A3, DGCR6, CLXN, ALLC, POU5F1, ROPN1B, TNFRSF18, GUF1, SHPK, CD6, FGGY, FAM149A, ACP6, OSCP1, PCDHB9, PCM1, TSPAN11, BTN3A2, MAPDA, WNT3, RBPMS2, SMC2, NPIPA3, SLX1B, GOLGA8H, PCARE, CHRM5, POMC, DCAF5, GSTM5, NKAIN1, CIB2, SIGLEC11, SNORC, ZNF577, NUSAP1, HLA-DQA2, HPR, PLA2G4B, HLA-DPA1, CAPN9, GSTT2, MRPL21, CNGA1, RMI2, VILL, TPM2, FABP1, RHCE, RCVRN, RPF2, ADAMTS18, TCEA3, CYP4F3, UBE2U, CENPP, TRPM1, SCUBE1, TMEM244, EFHB, GPR55, KNSTRN, TBC1D26, NPIPA5, GNMT, AQP7, POLR2J, FTCDNL1, ACOT1, PDPK1, MYRFL, SULT1C2, SIRPB1, GBP3, LCN15, BTNL3, APIP, TIMM10, NSA2, PABPC1L, ATP6V1C2, ERV3-1, DRC8, ZNF124, LGALS7, AKR1C2, TRIM29, AMH, OR7A5, SFXN4, CDON, GSTM3, LY6G5C, CSDC2, MGMT, NLRP4, SETD9, FTSJ3, POMZP3, GPR39, AKAP3, DSCC1, HLA-DRB5, TRPV2, DSC1, KLRC4, TOGARAM2, RPRD2, NMRK1, MUC5B, FRA10AC1, HLA-DQB2, CES1, KCNN4, DNAJC15, CR1, BSPRY, KLRC1, PCDHA13, KNG1, COLEC11, SLC25A37, SLC7A9, ZNF404, ZNF880, TPSB2, TMOD3, DEMA1, TC2N, VWDE, ELL, WFDC3, C1QTNF9B, TOMM7, OR7D2, ARL17B, PLGLB2, TREML4, PEX6, VARS2, SYCE1L, LRRIQ3, NPIPB15, LPIN1, NRG4, EPCAM, MICA, TREX1, ULK4, FAH, XKR9, PADI4, SIRAL2, RAB6C, ZNF268, WFIKKN1, ATP23, CEP192, OVOL1, TMEM50B, LY6D, CCDC40, PILRA, HFE, GALM, RNF39, TVP23C, GSTT2B, GNLY, KNOP1, TMEM80, HLA-DOB, NPHP3, CLTCL1, HLA-C, FEZ2, KLRC2, NPIPA8, ZNF585A, PRPH2, PM20D1, FAS, SLC25A1, ELP5, METTL27, SLC27A6, AGAP4, BAG6, ELOB, KLK10, WASHC2A, CHRNA5, ZFP57, IL18R1, LRRC74B, TMEM171, M6PR, RWDD2B, SLC5A4, SOHLH2, CPSF1, DDX11, ZAP70, HSBP1L1, SPEF2, CLEC2A, COX7A2L, HLA-DRB1, DDTL, LRRC37A2, OR2L13, ZNF117, ANKK1, FAM153A, MAPK12, GLIPR1L2, INO80D, CTNS, TMEM215, NPIPA2, AEBP1, ALDH8A1, AS3MT, MUC20, C12orf60, CYP2D6, NAPRT, PAX8, WNT2B, POLE, CYP2A7, FREM2, TNNI3, FXN, RPL9, RFPL3, SHC3, NBPF3, MYOM2, TEX29, NAAA, TMPRSS5, UPK3B, THNSL2, SERPINF2, HP, ZNF266, ATG10, DPYSL5, AIFM2, HLA-DQB1, NAIF1, PTPRCAP, IL33R, GALNT8, ETFRF1, LDHC, WT1, CASP8, HEATR3, ITGB6, RESP18, RMDN1, WASHC1, OBP2A, SGCA, TDRD6, CYB561, ERAP2, XRRA1, FAM89A
Column: Table_3.xlsx-ROSMAP_eqtl_gwas_txt-Unnamed_5
Caption: expression by genotype for four MAPT and four HLA-region SNPs identified in eQTL analysis. **Supplementary Spreadsheet S3**  Click here for additional data file

Paper: PMC7099620 (part 3 of 3)
